Paper: PMC4690884
Gene lists read by software from the paper's tables and supplementary files (Rummagene). Names were converted to human gene symbols, whatever the organism studied; row order is not kept.

Column: viruses-07-02961.nxml--Pattern-Recognition_Receptor_PRR
Caption: gene I (RIG-I) like receptors (RLRs) and nucleotide oligomerization domain (NOD) like receptors (NLRs) (**Table 1**)  Pattern-recognition receptors (PRRs) responsible for virus detectionToll Like ReceptorsTLR4TLR2TLR3TLR7 & 8TLR92.RIG-I-like receptorsRIG-IMDA53.Cytosolic DNA sensorsIFI16RNA polymerase IIIDAILRRFIP1DDX9/364.NOD Like ReceptorsNALP3
Genes (10): IFI16, IFIH1, LRRFIP1, NLRP3, RIGI, TLR2, TLR3, TLR4, TLR9, ZBP1
